Source: Rummagene, which extracts columns of genes from supplementary tables. Genes are given as human symbols even where the study used another organism, and not in the table's order.

Genes (99): ALK, APC, AR, ATM, AXIN2, BARD1, BLM, BMPR1A, BRCA1, BRCA2, BRIP1, BUB1B, CDC73, CDH1, CDK4, CDKN1B, CDKN2A, CHEK2, CYLD, DDB2, DICER1, EGFR, ELAC2, EPCAM, ERCC2, ERCC3, ERCC4, ERCC5, EXT1, EXT2, FANCA, FANCC, FANCD2, FANCE, FANCF, FANCG, FH, FLCN, GPC3, HMMR, HNF1A, HNF1B, HRAS, KIF1B, KIT, MEN1, MET, MLH1, MLH3, MRE11, MSH2, MSH6, MSR1, MUTYH, MXI1, NBN, NCOA4, NF1, NF2, NQO2, NTRK1, PALB2, PDGFRA, PHB1, PHOX2B, PMS1, PMS2, PPM1D, PTCH1, PTEN, RAD50, RAD51, RAD51C, RB1, RECQL4, RET, RNASEL, SDHAF2, SDHB, SDHC, SDHD, SLC49A4, SMAD4, SMARCB1, STK11, SUFU, TMEM127, TP53, TRIM24, TRIM33, TSC1, TSC2, TSHR, VHL, WRN, WT1, XPA, XPC, XRCC3
Column: 41598_2024_52707_MOESM2_ESM.xlsx-mutation-Hugo_Symbol

Paper: PMC10954728
